Source: Rummagene, which extracts columns of genes from supplementary tables. Genes are given as human symbols even where the study used another organism, and not in the table's order.

Genes (6): UBXN4, LCT, DARS1, R3HDM1, MCM6, CXCR4
Column: HAE-28-270-s005.docx-0-Unnamed_3; HAE-28-270-s001.docx-0-Unnamed_3
Caption: two splicing, four nonsense, 42 synonymous, 54 missense and 90 intronic (Tables S2 and **S3**)  Supporting information  Click here for additional data file

Genes (5): MCM6, UBXN4, DARS1, LCT, R3HDM1
Column: HAE-28-270.nxml--Unnamed_3
Caption: was found for five common variants (Figure 1, Table 1): the missense variant rs3754689 (p.Val**2**)  Statistical analysis of variants identified by NGS in the discovery cohort of Italian patientsGeneR3HDM1UBXN4LCTMCM6DARS1

Paper: PMC9306754
